Paper: PMC7427202
Source: Rummagene, which extracts columns of genes from supplementary tables. Genes are given as human symbols even where the study used another organism, and not in the table's order.

Column: Data_Sheet_1.xlsx-Table_S3-gene_id
Caption: were significantly upregulated. The difference multiples were 4.41 and 6.28 times, respectively (Figure 4D, **Table S3**)  Distribution statistics of fpkm value of genes  Click here for additional data file
Genes (1107): A2M A4GALT ABAT ABCA3 ABCA7 ABCC2 ABCC5 ABLIM2 ABTB3 ACAT2 ACHE ACP3 ACP5 ACSM5 ADAMTS16 ADAMTS3 ADAMTS5 ADAP2 ADCY4 ADGRF4 ADM ADPRHL1 ADRA2A ADRB2 AHSG AKAP6 ALK ALKAL2 AMIGO2 AMY2B AMZ1 ANGPT1 ANGPTL6 ANK1 ANKRD1 ANKRD37 ANLN ANO1 ANP32E APOBR AQP9 ARHGAP11A ARHGAP19 ARHGAP22 ARHGAP33 ARHGEF39 ARMC7 ARRB1 ARRDC4 ARSA ARSG ARSK ARTN ASB9 ASF1B ASIC3 ASNS ASPM ATAD2 ATP10B ATP12A ATP13A4 ATP2B2 ATP6V1C2 AUNIP AURKA AURKB AXDND1 AXL AZGP1 BAIAP2L2 BARD1 BATF2 BATF3 BCAR1 BCL2A1 BCL2L14 BCL3 BIRC3 BIRC5 BLNK BMP3 BMP6 BOC BORA BRCA1 BRIP1 BUB1 BUB1B C1QTNF2 C1QTNF8 C1R C1S C2 C3 C9 CA12 CACNA1E CACNA1G CACNA1H CACNB4 CAGE1 CALCRL CALN1 CAMK4 CAPN14 CAPN3 CASP4 CASP8 CAV1 CBLC CBLN3 CCDC138 CCDC159 CCDC18 CCDC183 CCDC24 CCDC34 CCDC39 CCDC50 CCDC61 CCDC83 CCL17 CCL20 CCL5 CCN1 CCN2 CCN5 CCNA2 CCNB1 CCNB2 CCNB3 CCNE2 CD101 CD14 CD180 CD320 CD40 CD47 CD55 CD72 CD74 CDA CDC20 CDC20B CDCA2 CDCA3 CDCA5 CDCA8 CDH4 CDHR2 CDK1 CDKN1C CDKN2D CDKN3 CDS1 CEACAM1 CEBPD CELA3B CENPA CENPE CENPF CENPH CENPK CENPL CENPM CENPN CENPP CENPQ CENPT CENPU CENPW CEP135 CEP55 CEP72 CEP78 CERS3 CFAP44 CFAP46 CFB CFD CFI CGNL1 CH25H CHAC1 CHAF1B CHD5 CHEK1 CHI3L1 CHI3L2 CHST1 CHST3 CHTF18 CIITA CIMIP2A CIP2A CIST1 CIT CITED4 CKAP2 CKAP2L CKMT1B CKS1B CKS2 CLCA2 CLCN6 CLDN1 CLDN8 CLSTN2 CLU CLUH CMPK2 COL12A1 COL16A1 COL17A1 COL5A3 CORO2B COTL1 COX6B2 CPED1 CPM CPNE7 CRB2 CRB3 CRISPLD2 CSDC2 CSF1 CSPG4 CTH CTNNA3 CTNNAL1 CTSC CTSD CX3CL1 CXCL16 CXCL3 CXCL5 CXCL8 CXCR4 CYBA CYP4F2 CYRIA CYTIP DAB1 DACH1 DAPL1 DBF4 DBF4B DCK DCSTAMP DDR2 DEFB1 DEFB4A DEK DEPDC1 DEPDC1B DEPTOR DHCR7 DHX58 DIAPH3 DLC1 DLGAP5 DMBT1 DMC1 DNA2 DNAAF3 DNAH3 DNAH7 DNALI1 DNM1 DNMT3L DNTT DPEP3 DPF3 DPP4 DPP7 DPYSL3 DRAM1 DRC12 DSN1 DTYMK DUSP4 DUSP6 DUSP8 DUT DYNC1I1 DYRK4 DYSF E2F8 ECM2 ECT2 EDAR EDIL3 EDN1 EDN2 EEF1A2 EFCAB5 EGLN3 EGR1 EGR2 EGR3 EHD3 EHHADH ELF3 ELOVL2 ENDOU ENPP5 ENTPD7 ENTPD8 EPB41L3 EPHB2 EPHX2 EQTN ERCC6L EREG ESCO2 ESM1 ESPL1 ESPN ETV4 ETV5 EVI2A EXO1 EZH2 F11 F5 FABP3 FAM107A FAM216A FAM217A FAM221A FAM229A FAM229B FAM47E FANCD2 FAS FBLN1 FBN2 FBXO30 FBXO5 FBXW10B FCGR2B FCMR FCN1 FFAR4 FGB FGF1 FGF21 FGFR3 FGR FIGNL1 FIGNL2 FJX1 FLT3 FLVCR2 FNDC3B FNIP2 FOS FOSB FOXF1 FOXM1 FRAT1 FRAT2 FREM1 FRK FSBP FST FUT6 G2E3 GAA GALM GALNT15 GALNT16 GARIN1B GARIN4 GARIN5B GAS2L3 GATA2 GCA GCHFR GCNT1 GCNT3 GCSAM GDA GDAP1 GFAP GGH GGT1 GINS2 GIPC2 GJA1 GJA5 GJA9 GJB1 GJB2 GJC2 GJD3 GKAP1 GLI1 GLI3 GLRX GLTPD2 GM2A GMNN GPNMB GPR37L1 GPR84 GPR85 GPRIN3 GPX3 GRAP GREB1 GRIP2 GRM7 GRN GRP GSAP GSDME GSTA3 GTSE1 GUCY2D GZMA H1-0 H1-1 H1-10 H2AC11 H2AC14 H2AC20 H2AC6 H2AZ1 H2AZ2 H2BC11 H2BC15 HAO2 HAP1 HAPLN4 HASPIN HCK HDAC8 HELLS HES6 HIF1A HIVEP3 HJURP HMGB1 HMGB2 HMGN2 HMGN5 HMMR HMX2 HP HPD HS3ST1 HS3ST2 HS3ST3A1 HS6ST1 HSBP1L1 HSD17B14 HSD3B1 HSD3B7 HSF4 HTR1E HYCC1 HYLS1 IBSP IER2 IFI44 IFI6 IFIT1 IFIT2 IFIT3 IGFBP3 IGFBP4 IGFBP5 IKBKE IL11 IL12B IL12RB1 IL17D IL18RAP IL1B IL1R2 IL1RAPL2 IL21R IL2RA IL6 IL6R IL7 INHBA INHBE IPO5 IQGAP3 IRF1 IRF9 ISG15 ITGA7 ITGB2 JAM2 JARID2 KATNAL2 KCNIP2 KCNK17 KCNMB4 KCNN4 KCNQ5 KIF11 KIF14 KIF15 KIF18A KIF18B KIF20A KIF20B KIF22 KIF23 KIF2C KIF4A KIFC1 KLHL33 KLHL38 KLHL41 KLHL7 KLK10 KMO KNG1 KNL1 KNSTRN KNTC1 KPNA2 LAMA3 LAMA4 LAP3 LARP1B LAT LBP LCA5 LCN2 LDLRAD3 LGALS3BP LGALS9 LIME1 LIN9 LIPH LITAF LIX1L LMNB1 LMNB2 LMO4 LOX LOXL4 LRG1 LRRC19 LRRC26 LRRC31 LRRC49 LRRC66 LRRC75B LRRTM3 LSMEM1 LUM LVRN LY6E LY6G5B LYAR LYPD6 LYPD6B MAB21L3 MAD2L1 MAF MAML3 MAP3K8 MAP6D1 MAPK10 MAPK11 MAPK4 MARCKS MARS2 MAT1A MATN4 MCM10 MCM4 MCM5 MCM7 MCM8 MCOLN1 MELK MELTF MEOX1 MGST1 MIS18A MIS18BP1 MKI67 MLKL MMD MME MMP13 MMP19 MMP3 MMP7 MMP9 MND1 MOCOS MPND MPP2 MRAP2 MREG MROH6 MS4A3 MST1 MT1E MTBP MTCP1 MTFR2 MTHFD1L MTHFD2 MTUS1 MUC1 MUC20 MUC4 MUC5AC MUC5B MVD MVP MX1 MX2 MXD3 MYBL1 MYBL2 MYCL MYH15 MYL4 MYO1A MYO5C N4BP2L1 NAAA NABP1 NAPRT NASP NAV3 NCAPD2 NCAPG NCAPG2 NCAPH NDC1 NDC80 NDRG2 NDRG4 NECAB2 NEDD9 NEIL3 NEK11 NEK2 NEU1 NEU3 NEURL1B NEURL3 NFE2L3 NFKB1 NFKB2 NFKBIA NFKBID NFKBIZ NGEF NGF NINJ2 NKPD1 NMUR2 NOD2 NOS1AP NOTUM NOVA2 NPC1 NPL NPR1 NPR3 NQO2 NR1H4 NR3C2 NR6A1 NRP1 NRXN2 NSD2 NSDHL NSL1 NT5DC4 NTN1 NTRK2 NUF2 NUPR1 NUSAP1 NXT1 OAF OBSL1 ODC1 ODF2 OGDHL OIP5 OLFM4 OLFML2B OLR1 OTOA OTULINL P2RY2 PABIR2 PADI3 PAK3 PAMR1 PAPOLG PAPPA PAQR8 PARPBP PBK PBLD PBX4 PCDH10 PCDH18 PCDHA3 PCK1 PCLAF PCNA PDE3A PDE9A PDK2 PDLIM1 PDXK PDZK1IP1 PECAM1 PER3 PFKFB3 PHF19 PHLDA2 PHOSPHO1 PI3 PIF1 PIGR PIK3IP1 PIK3R3 PIK3R5 PIK3R6 PIM1 PIMREG PJA1 PKHD1 PKMYT1 PLA2G4F PLA2R1 PLAT PLBD1 PLCXD2 PLEKHG4 PLEKHS1 PLK1 PLK4 PLLP PLPP3 PLPPR2 PM20D2 PMCH PMF1 PML PNLDC1 POC1B POLA1 POLE2 POLQ POSTN POU2F2 PPARGC1A PPP4R4 PRC1 PRDM1 PRKCQ PRKN PRNP PROM1 PRR11 PRR15 PRR22 PRSS23 PRUNE2 PRXL2A PSIP1 PTGER2 PTGER3 PTGIS PTN PTPRM PTTG1 PXMP4 PYCR1 QRICH2 RAB37 RAB39B RAB7B RACGAP1 RAD51 RAD51AP1 RAD54L RAET1G RASA4B RASGRF2 RASGRP1 RCAN1 RCN3 RDH5 REEP1 RELB RELL1 RENBP RGS17 RGS3 RGSL1 RHBDL2 RHNO1 RHOV RILP RIMKLB RINL RMI2 RNASEH2B RNASEL RND1 RND2 RNF144B RNF183 RNF186 RNF207 RNF224 RNF43 ROR2 RRAGD RRAS RRM2 RSAD2 RSPH14 RTKN2 RTP4 RUMY1 RUNX2 SACK1D SACK1E SALL1 SAMD11 SBK2 SBNO2 SC5D SCARA5 SCARF1 SCEL SCLT1 SCML1 SCNN1D SCTR SDC4 SDK1 SEC16B SEL1L3 SELENOP SEMA3A SEMA3B SEMA4B SEMA6A SERPINA5 SERPINB2 SERPINB5 SERPINE1 SERPINE2 SERPINF1 SERTAD4 SESN2 SETD7 SEZ6 SGO1 SGO2 SH2D3A SH2D7 SH3GL2 SH3KBP1 SH3PXD2B SH3RF2 SHC3 SHC4 SHCBP1 SIRT3 SKA1 SKA3 SLC10A6 SLC13A2 SLC16A2 SLC16A7 SLC18A1 SLC1A3 SLC1A4 SLC1A5 SLC24A1 SLC25A42 SLC26A4 SLC27A5 SLC28A1 SLC29A1 SLC2A9 SLC30A3 SLC34A2 SLC37A2 SLC39A2 SLC3A1 SLC44A4 SLC46A3 SLC4A3 SLC4A4 SLC51B SLC52A3 SLC5A5 SLC5A9 SLC66A1 SLC6A12 SLC6A14 SLC6A20 SLC7A11 SLC7A5 SLC7A8 SLC8A1 SLC8B1 SLC9A4 SLCO4A1 SMC2 SMIM1 SMIM24 SMIM3 SMPD3 SMTN SNED1 SOD2 SORBS1 SOST SOWAHA SOX5 SP140L SPACA3 SPAG5 SPARC SPATA13 SPC24 SPC25 SPDEF SPDL1 SPINK5 SPNS1 SPRY3 SPSB4 SPTSSB SQLE SRCIN1 SRGAP3 ST14 ST3GAL3 STAB1 STAC STARD10 STARD8 STAT1 STEAP4 STIL STMN1 STON1 STPG1 STRC STS SVIP SYNE2 SYTL5 TACC3 TAGLN TANC2 TBC1D9 TCAF2 TCAP TCN1 TDP1 TERT TEX22 TEX30 TFAP2B TFCP2L1 TFDP2 TFR2 TGFBI TGM3 THAP10 THBS1 THBS2 THEM4 TICRR TIGD3 TIMP2 TLR2 TLR4 TMEFF1 TMEM100 TMEM116 TMEM125 TMEM140 TMEM150A TMEM176A TMEM176B TMEM179 TMEM196 TMEM198 TMEM37 TMEM38B TMEM45B TMEM71 TMEM82 TMEM88 TMPO TMPRSS11D TMPRSS6 TMSB4X TMT1B TNC TNFAIP3 TNFRSF11B TNFRSF17 TNFRSF25 TNFRSF4 TNFRSF8 TNFSF10 TNFSF13B TNFSF18 TNS4 TNXB TOP1MT TOP2A TP53I11 TP53INP2 TP63 TPX2 TRIB2 TRIB3 TRIM25 TRIM46 TRIM55 TRIM59 TRIP13 TROAP TRPM1 TRPM8 TSNAXIP1 TSPAN18 TTC29 TTC9B TTF2 TTLL11 TTR TUBA1C TXNDC16 TXNIP TYMS UACA UBA7 UBASH3A UBE2C UBE2S UCN UGT2A3 UHRF1 UNC45B UNC5B UNC5CL UNC80 UNC93A UPP1 USP1 USP2 USP50 VAT1 VAV1 VCAN VDR VGF VGLL3 VNN1 VNN2 VPS39 VRK1 VSTM5 VWA3A VWA5B1 WDHD1 WNT11 XDH XG YBX2 YPEL1 ZBP1 ZBTB46 ZBTB7C ZC3H12A ZC3H12D ZFHX3 ZFYVE26 ZMYND15 ZNF395 ZNF614 ZNF619 ZNF641 ZSCAN10 ZYX
